Paper: PMC5247816
Gene lists read by software from the paper's tables and supplementary files (Rummagene). Names were converted to human gene symbols, whatever the organism studied; row order is not kept.

Column: 12885_2017_Article_3054.nxml--Gene
Caption: Somatic mutations in ARID**1**  Mutations, identified with NGSARID1ARAF1CTNNB1PIK3CAESR1SYNE1PIK3CGPTENPTPRTUSP9X
Genes (10): PIK3CA, ESR1, USP9X, ARID1A, PIK3CG, SYNE1, PTPRT, CTNNB1, PTEN, RAF1

Column: 12885_2017_3054_MOESM1_ESM.xlsx-EmCa_caseI_run1-gene
Genes (27): STK36, RAF1, PTEN, NBN, PIK3CA, RECQL4, CTNNB1, PLEKHG5, ARID1A, PKHD1, EXT2, KMT2D, CYP2C19, IKBKE, KMT2C, NF1, PTPRT, PIK3CG, NOTCH4, TET1, TBX22, NCOA1, ETS1, SYNE1, FN1, MTR, PIK3C2B

Column: 12885_2017_3054_MOESM1_ESM.xlsx-EmCa_caseI_v1-run2-gene
Genes (29): KMT2D, PIK3CG, PIK3CA, PIK3C2B, PER1, TBX22, PTPRT, NSD2, MET, BIRC2, TAF1L, RECQL4, PTEN, PKHD1, ETS1, RAF1, STK36, MTR, PLEKHG5, NF1, TET1, CTNNB1, TNFAIP3, AMER1, SYNE1, ARID1A, LRP1B, NBN, APC

Column: 12885_2017_3054_MOESM1_ESM.xlsx-OvCa_caseI_run1-gene
Genes (30): ITGA9, FN1, RAF1, TRRAP, CTNNB1, MTR, NBN, TET1, ARID1A, TBX22, USP9X, KMT2D, PIK3CA, SYNE1, MLLT10, NF1, PTPRT, CDK8, PKHD1, ABL1, IKBKE, PTEN, PIK3C2B, PLEKHG5, CYP2C19, STK36, RECQL4, MYH9, KMT2C, ETS1

Column: 12885_2017_3054_MOESM1_ESM.xlsx-OvCa_caseI_run2-gene
Genes (38): CDH20, PKHD1, CCND1, EPHA7, KAT6A, TBX22, KMT2D, CTNNB1, DDR2, CYP2C19, CYP2D6, NBN, NOTCH4, KMT2C, MLLT10, NF1, USP9X, NOTCH2, TFE3, AURKA, MTOR, MTR, RRM1, PIK3C2B, ADAMTS20, ARID1A, ZNF521, SYNE1, STK36, FANCD2, PLEKHG5, ETS1, RECQL4, NUP98, CDH1, DCC, PTEN, PIK3CA

Column: 12885_2017_3054_MOESM1_ESM.xlsx-Meta_caseI_run1-gene
Genes (31): RAF1, JAK2, STK36, CYP2C19, PKHD1, TET1, FGFR2, CTNNB1, SYNE1, ETS1, RECQL4, MPL, IKBKE, ADGRL3, TRIM33, KMT2D, PIK3CA, NF1, PDGFRA, NBN, PTEN, PER1, FN1, LAMP1, ABL1, TBX22, PLEKHG5, PIK3C2B, NUP214, KMT2C, MTR

Column: 12885_2017_3054_MOESM1_ESM.xlsx-Meta_caseI_run2-gene
Genes (22): KMT2C, NBN, CREBBP, ESR1, PIK3CA, TBX22, WAS, PTEN, PLEKHG5, STK36, TET1, ERBB3, RECQL4, ETS1, CTNNB1, BIRC2, KMT2D, NF1, PKHD1, SYNE1, PIK3C2B, MTR

Column: 12885_2017_3054_MOESM1_ESM.xlsx-after_inspection-Unnamed_1
Genes (8): PIK3CG, PIK3CA, PTEN, SYNE1, ARID1A, CTNNB1, PTPRT, RAF1

Column: 12885_2017_3054_MOESM1_ESM.xlsx-after_inspection-Unnamed_4
Genes (8): RAF1, PTPRT, USP9X, SYNE1, PIK3CA, ARID1A, CTNNB1, PTEN

Column: 12885_2017_3054_MOESM1_ESM.xlsx-after_inspection-Unnamed_7
Genes (5): ESR1, PTEN, CTNNB1, PIK3CA, SYNE1
